Paper: PMC11821414
Source: Rummagene, which extracts columns of genes from supplementary tables. Genes are given as human symbols even where the study used another organism, and not in the table's order.

Column: main.nxml-Table_2-Gene
Genes (15): LCAT, CTSD, SNAP25, ESR2, CGA, LIPG, HSD3B1, COL6A1, CAV1, LPAR1, AQP1, PGR, PCK1, LHCGR, TFPI2
